Paper: PMC7894210
Source: Rummagene, which extracts columns of genes from supplementary tables. Genes are given as human symbols even where the study used another organism, and not in the table's order.

Column: Data_Sheet_2.XLSX-Gallego-Martinez_2020-Gene
Caption: in 193 abstracts related to Meniere's disease. Exclusion criteria including non-English language (n = **2**)  Accompanying lists of genes for human studies that examined larger groups of genes as referred to in Supplementary Data 1  Click here for additional data file
Genes (263): ABL1, ABLIM1, ABLIM2, ACTB, ACTC1, ACTN1, ACTN4, ACTR3, ADAM11, ADAM23, ADAMTS1, ADAMTS4, ADAMTS9, AFDN, ARHGAP12, ARHGAP5, ARHGAP8, ARHGEF15, ARHGEF6, ARPC1B, BCAR1, BDNF, BMP1, BMP4, BMP6, BMP7, BMPR1B, BMPR2, BOC, CAMK2B, CAMK2D, CAMK2G, CDC42, CDH5, CDK5, CFL1, CFL2, CLDN10, CLDN11, CLDN15, CLDN16, CLDN22, CLDN23, CLDN3, CLDN5, CLDN6, CLDN7, CLDN8, CLDN9, CTNNA1, CTNNA2, CTNNB1, CTNND1, CXCL12, CXCR4, CYBA, DLC1, DPYSL2, DPYSL5, EFNA1, EFNA5, EFNB1, EFNB2, EFNB3, ENAH, ENPEP, EPHA1, EPHA3, EPHA4, EPHA5, EPHA7, EPHB1, EPHB2, EPHB4, ESAM, F11R, FGFR2, FYN, FZD1, FZD10, FZD3, FZD5, FZD6, GAB1, GLI1, GLI3, GNA14, GNAI1, GNAI2, GNAI3, GNAO1, GNAS, GNB4, GNG11, GNG2, GNG7, GSK3B, ICAM1, IGF1, ILK, IRS1, IRS2, ITGA3, ITGA4, ITGB1, ITK, JAM2, JAM3, KRAS, LIMK1, LIMK2, LINGO1, LRRC4, LRRC4C, MAPK1, MAPK10, MAPK11, MAPK12, MAPK13, MAPK14, MME, MMP11, MMP14, MMP15, MMP16, MMP2, MMP24, MMP9, MRAS, MSN, MYL11, MYL2, MYL9, NCK1, NFATC2, NFATC3, NFATC4, NGFR, NOTUM, NOX3, NRAS, NRP1, NTN3, NTN4, NTNG1, NTNG2, NTRK2, NTRK3, OCLN, PAK1, PAK2, PAK3, PAK4, PAK6, PAPPA2, PARD3, PARD6A, PARD6G, PDGFA, PDGFC, PDK1, PECAM1, PIK3CA, PIK3CB, PIK3R1, PIK3R3, PLCE1, PLCH1, PLCH2, PLXNA2, PLXNA3, PLXNA4, PLXNB1, PLXNB2, PLXNC1, PLXND1, PPP3CA, PPP3CB, PPP3CC, PPP3R1, PRKACB, PRKAR2A, PRKAR2B, PRKCA, PRKCB, PRKCZ, PRKD3, PTCH1, PTK2, PTPN11, PXN, RAC1, RAF1, RAP1A, RAP1B, RAP1GAP, RAPGEF3, RAPGEF4, RASA1, RGS3, RHOA, RHOD, ROBO1, ROBO2, ROCK1, ROCK2, RRAS, RYK, SDC2, SDCBP, SEMA3A, SEMA3B, SEMA3C, SEMA3E, SEMA3F, SEMA4B, SEMA4C, SEMA4D, SEMA4F, SEMA4G, SEMA5A, SEMA5B, SEMA6A, SEMA6B, SEMA6D, SEMA7A, SHC1, SLIT2, SLIT3, SMO, SRGAP1, SRGAP2, SRGAP3, SSH1, SSH3, STK36, THY1, TIMP2, TIMP3, TRPC1, TRPC3, TRPC6, TUBA4A, TUBB2B, TUBB4A, TUBB4B, TUBB6, UNC5C, UNC5D, VASP, VAV1, VAV2, VAV3, VCAM1, VCL, VEGFD, WIPF1, WNT3, WNT4, WNT5A, WNT5B, WNT7A, WNT7B

Column: Data_Sheet_2.XLSX-Gallego-Martinez_2019-Gene
Genes (45): ACTG1, ADD1, ARNT2, CCDC50, CEACAM16, CLDN14, COCH, DPT, DTNA, ESPN, ESRRB, EYA4, FAM107B, GJB2, GRHL2, KCNE1, KCNE3, KCNJ10, KCNQ1, KCNQ4, MARVELD2, MICA, MIF, MSRB3, MYH14, MYO7A, NFKB1, P2RX2, PNPT1, POU4F3, PRKCB, RDX, SEMA3D, SLC12A2, SLC26A4, THAP1, TIMCC, TJP2, TLR10, TPRN, TRIOBP, USH1C, USH1G, WFS1, WHRN

Column: Data_Sheet_2.XLSX-Li_2017-Gene
Genes (83): ADD1, ADD2, ADD3, AQP1, AQP2, AQP3, AQP4, AQP5, AQP6, AVPR2, CACNA1A, CAV1, CCL5, CGA, CHGA, COCH, CTLA4, DEFB1, DIAPH1, DTNA, ESR1, ESR2, FCHO1, FCHO2, FLNA, GJB3, GJB6, GPX1, HCFC1, HLA-A, HLA-B, HLA-C, HLA-DQA1, HLA-DRB1, HSPA1A, IFNG, IL1A, IL1B, KCNA1, KCNE1, KCNE3, KCNQ4, LTF, MICA, MIF, MRPS12, MTHFR, MTNR1B, MTR, MTRR, NAGA, NDUFS2, NFKB1, NOS2, NOS3, NOTCH3, NPR1, NPR2, NPR3, PARP1, PON1, PON2, POU4F3, PTPN22, REL, SIK1, SLC12A2, SLC1A3, SLC26A4, SLC8A1, SOD2, TFB1M, TIMCC, TLR10, TLR3, TLR4, TLR7, TLR8, TNF, TNFAIP3, TNIP1, VHL, WFS1

Column: Data_Sheet_2.XLSX-Oh_2020-Gene
Genes (40): ADD1, AQP4, AQP5, CAV1, CCL2, CCL5, CD4, CHGA, CXCL10, CXCL9, DPT, DTNA, GPX4, GPX5, HCFC1, HLA-C, HLA-DRB1, HSPA1A, IL6, KCNE1, KCNE3, MICA, MTHFR, MYD88, NFKB1, NOS3, NOTCH2, PARP1, PRKCB, PTGS2, PTPN22, SEMA3D, SIK1, SLC44A2, SLC8A1, TIMCC, TLR10, TLR2, TLR9, TNF

Column: Data_Sheet_2.XLSX-Roman-Naranjo_2020-Gene
Genes (115): ACTG1, ADCY1, AIFM1, ANAPC15, BDP1, BSND, C10orf105, CABP2, CCDC50, CD164, CDC14A, CDH23, CEACAM16, CIB2, CLDN14, CLDN9, CLIC5, COCH, COL11A1, COL11A2, COL4A6, CRYM, DCDC2, DIABLO, DIAPH1, DMXL2, ELMOD3, EPS8, EPS8L2, ESPN, ESRP1, ESRRB, EYA4, GAB1, GIPC3, GJB2, GJB3, GJB6, GPSM2, GRAP, GRHL2, GRXCR1, GRXCR2, GSDME, HGF, HOMER2, IFNLR1, ILDR1, KARS1, KCNQ4, KITLG, LHFPL5, LMX1A, LOXHD1, LRTOMT, MARVELD2, MCM2, MET, MPZL2, MSRB3, MYH14, MYH9, MYO15A, MYO3A, MYO6, MYO7A, NARS2, NLRP3, OSBPL2, OTOA, OTOF, OTOG, OTOGL, P2RX2, PCDH15, PDE1C, PDZD7, PJVK, PNPT1, POU3F4, POU4F3, PPIP5K2, PRPS1, PTPRQ, RDX, REST, RIPOR2, ROR1, S1PR2, SERPINB6, SIX1, SLC17A8, SLC22A4, SLC26A4, SLC26A5, SMPX, SPNS2, STRC, SYNE4, TBC1D24, TECTA, TJP2, TMC1, TMEM132E, TMIE, TMPRSS3, TNC, TPRN, TRIOBP, TRRAP, TSPEAR, USH1C, WBP2, WFS1, WHRN

Column: Data_Sheet_2.XLSX-Teggi_2017-Gene
Genes (20): ADD1, ADD2, ADD3, CYP11B2, CYP7A1, DRD1, GP2, HSD3B1, LSS, NEDD4L, NKAIN2, NKAIN3, PKD2, PRKG1, SIK1, SLC12A1, SLC12A3, SLC24A3, SLC8A1, TRPC6

Column: Data_Sheet_2.XLSX-Vrabec_2008-Gene
Genes (39): ATP1A1, ATP1A2, ATP1B2, BCL11B, CACNA1A, CASP3, CCL5, CDK2, CDKN3, CNTF, COCH, CREB3, CREBZF, HCFC1, HTR2A, ICAM1, IFNG, IL10, IL6, IL9, JAK1, KCNE1, NECTIN1, NECTIN2, NFKB1, NGF, NR2C2, POLB, POU2F1, POU3F4, RENBP, SETD9, SLC12A2, STAT1, STAT3, TNF, TNFRSF1A, TNFRSF1B, TRPV1
